Paper: PMC11932929
Gene lists read by software from the paper's tables and supplementary files (Rummagene). Names were converted to human gene symbols, whatever the organism studied; row order is not kept.

Column: 41388_2024_3264_MOESM1_ESM.pdf-3-SE
Genes (16): EXO1 TREX2 HDAC10 RAD51AP1 RPAIN EP400 FANCI CHD1L USP28 HSF1 PARPBP ALKBH3 USP10 NPM1 CENPX RAD51D

Column: 41388_2024_3264_MOESM1_ESM.pdf-3-RI
Genes (13): MUTYH DDX11 RPAIN SIRT7 FAN1 POLD1 INO80E INTS3 PNKP EME2 WRAP53 HDAC10 ATR

Column: 41388_2024_3264_MOESM2_ESM.xlsx-MCF7_DDR_DSE-Unnamed_1; 41388_2024_3264_MOESM2_ESM.xlsx-AU565_DDR_DSE-Unnamed_1
Genes (37): EME2 CENPX FANCI RAD51AP1 OGG1 DOT1L POLD1 RAD9A ATM BRIP1 WRAP53 INO80E ASCC2 MUTYH INIP FAN1 INTS3 RPAIN PNKP NPM1 ALKBH3 USP10 POLL DDX11 RAD52 SIRT7 TREX2 USP28 HSF1 PARPBP EP400 EXO1 NABP1 ATR HDAC10 CHD1L RAD51D

Column: 41388_2024_3264_MOESM4_ESM.xlsx-p_0_05_FC_0_5_n_675-Differentially_expressed_genes_in_MCF7_AR-isolated_BCSCs_after_4_days_GSK591_500nM; 41388_2024_3264_MOESM4_ESM.xlsx-p_0_05_FC_0_5_n_675-Unnamed_4
Genes (615): SESN3 CKB H2AC17 GINS4 GPR87 ADAMTSL4 GPR37L1 CPNE4 VSTM2A PRSS12 CDC45 KCNS3 STC2 CYGB TMEM91 H2AC14 PRODH CFB COL20A1 CNTNAP3C JAKMIP1 GDF7 CGA VLDLR SYT1 RETREG1 PLCXD3 ERP27 STK11IP NTN4 EVX1 UNC5C AXIN2 ATP10D TIGAR RAB11FIP3 GRM2 NPIPA6 VPS28 DRAM1 RDH16 GBP3 VWA5A AOX1 CTF1 SLC27A5 PKDCC SGCG MVP INPP5K ERC2 B3GALT5 ZNF350 DHRS3 OLFM4 CCNG1 PAX5 SYCE2 PDCD4 SLITRK1 EPHB1 DGLUCY KLHDC7A S100A6 A2M CNGA1 CCDC17 ALOX12B APOE PAPSS2 MYT1 PMP22 EPHA7 PTPRU CLDN15 FAM156A FOXI1 ARHGEF19 DNAJC16 TRAPPC2B FMOD BAX BNIPL PSAPL1 PDZK1IP1 H4C2 ZNF428 TM4SF1 THBD ANKRD22 SERPINB5 LRRC31 PRIM1 MAOA SLC28A3 TENT2 CERS3 RAD52 PLEKHG1 RNF43 XG LCAT MYRFL UBE2L6 FYB1 KLHL18 SERPINA1 CHST11 ST8SIA4 STUM PGK2 KCNK2 CDH18 TCAF2 PRPF39 SEMA5A UPK3BL2 ADAMTS7 SCIN CEACAM1 SOX30 ACE CHI3L2 PLA2G4B OLFML3 H2BC6 CAPS USP20 COL17A1 FBN1 PLEKHG4 RGL1 RNH1 MAML2 CYBRD1 CASP14 GHDC DDX23 PRPF38B SPATA18 REPS2 GON7 FSTL5 BLNK SOX9 HCAR1 ORC1 DAB2 TTLL7 H4C8 DCLK1 NCALD PRICKLE2 LRATD1 MINAR1 SMN1 FGB BPIFA1 NFASC SORCS2 KLHL24 POLA2 EDIL3 TENM4 NELL2 TMEM132B SAP25 IL17RE DTL GBP2 IL18 ITGB7 TAGLN CDK11A P2RY11 SLC12A4 H2BC4 CRIP1 RAMP3 LYST DSE CDKN1A SNRNP200 ELAPOR2 GJC2 KCNAB3 CYLD CDKN2B ZNF202 SEMA6D SELENOP COX14 VIPR2 TP53INP1 N4BP2L1 CP DIS3 PLXNC1 LRRN1 RRM2 HOPX CNFN SPRR1B C1orf53 TMEM198 APOBEC3H VANGL2 DDB2 DMTN METTL16 ATP6V0A4 SMIM5 PYDC1 ZNF804A ENG BIRC3 UGT1A1 ARHGAP31 WDR5B CD207 BRD3OS H2AC13 CYP4F12 CD36 TMEM229B ZNF488 STON1 CAMK1D PSD SVEP1 ANP32E SCARA3 SERPINI1 NIBAN1 CYRIA SLC16A5 C11orf96 DDIT4L CAPN5 C20orf204 PLEKHS1 ZNF559 ADAM23 CRISP3 NAPA TIMP3 DUSP15 TNIK LONP1 DNAAF8 LIMK2 ZMAT3 CALHM6 CXCL17 CNBD2 PCSK4 CRH ANKRD34B ABCA1 CHRD TNFRSF10C TCTA CCK CDIP1 SPRR1A WLS TRIM29 CNPY3 OR8A1 PRRT2 IL32 PLPP2 LAG3 CLIC3 CTSH NBPF12 LOC128031837 MIMS2 ADAMTS9 SESN1 CPS1 ZBED11 SMIM10L2A RGS6 B4GALNT1 TTC21A NOVA1 SYT16 TMEM26 MDM2 VTCN1 RAB7B TZMP1 ZBTB9 TNNT2 UNC13A PLXNA4 CYFIP2 DAPP1 ADORA1 ITGB6 ENOX1 WFDC2 EDN2 KALRN CYP4F3 H4C4 CLIP3 LGALS3BP TMEM175 TUT1 BBC3 GJB3 S100A8 TMEM86B UPK3BL1 F2RL3 RFC4 FOXD4L5 EIF3CL POLG LXN LRRTM3 JAG1 PCP4 PHPT1 SFXN2 PTBP2 APOBEC3C TMEM178A HOXA7 IL17REL GPT BCAS1 GPX2 GSTA1 HIGD1A ATP13A4 GPR19 LARP6 TMTC1 SAA2 CDKL3 HMGCLL1 BLACAT1 KCNJ3 DRD1 ABCA12 GAD1 GGT6 IGSF1 LDAF1 MAOB MAF TCF24 SLC6A14 CTAGE4 NECAB1 SNORC CDH2 PRPF3 FDXACB1 LY6G6C KCNK7 ZNF177 CLEC3A NCAPG TNFRSF25 GABPB2 KRT13 BDNF ZNF692 PIK3IP1 AMTN CBLN3 SOD3 PARP3 DOCK8 ALDH3A1 CLDN1 LSG1 GPNMB TMEM265 NCCRP1 HLA-DQB1 LIN7A ULBP1 C17orf107 DGKA LY6G5B ADCY6 EGR3 LRRK2 STYK1 PSCA MMP28 RBMS2 H3C10 ADPRHL1 BTG2 NBPF11 UPK1A FEZ1 FOXQ1 CD101 USPL1 PZP LMO3 EPM2AIP1 CEBPZ CARD6 RRN3 ZNF219 SLC60A1 SPRY1 TSPAN2 FBXO2 PLPP1 UPK3B TSPYL2 ZBTB20 PHOSPHO1 ADAMTS19 EPHX4 ANKRD35 TMEM81 SH3RF2 KCNJ14 SULF2 ROR2 ZNG1C STEAP2 LIMA1 GHR TBC1D3L GPM6B H2AC8 BPIFB1 PPT2 HSD17B1 KIF9 CALD1 PARM1 RAB39B TENT5A RBL1 CAPN8 MEF2C GRB14 VN1R1 FMC1 SELL APCDD1 PAN2 PIK3C2G OAS1 COL14A1 KRT16 TP53 PIDD1 DLG4 PCDH8 PKP1 ERCC6L PCDH10 KRT10 CLCA2 RUNDC3B ERAP2 GLS2 PEX39 PARP11 LRRC15 APLP1 KLRG2 SPRR3 DOK3 NEIL1 ANXA1 SLIT1 ZNF81 CLSTN2 LTF MID1 TMSB15B PPP1R3C TLCD3B HSD11B1L NRK RAMP1 RMDN2 PLCG1 SLC25A34 CELSR3 NEIL3 SLC25A42 BHLHE41 RHBDL1 SLC7A5 KCND1 GSN TMT1A TRAM1L1 IGSF10 CASTOR1 SLC30A3 H2BC8 RPS27L SLC22A15 ROBO2 COL3A1 CCDC146 PLA2G10 CAPG PROM2 FAS SUGCT CACNG4 LY6D H2BC7 ITGAM BTBD19 ZNF568 CRACDL TK2 AKR1B10 DPYSL3 KLHDC1 GRIN2C PPEF1 PIBF1 ENPP3 SALL2 SLC2A12 UTP23 DYNC2H1 LYNX1 PDK4 SPTLC3 BAALC IL1RAPL2 CROT VAT1L ZBTB7C GRIK2 CYP26B1 LRRC4C CAMK2N1 SLC52A3 RGS22 FAM111B MCM10 CPT1B FUT9 ACOT11 LAMB2 CLEC11A CLEC7A GRHL3 CCDC81 CAB39L ARMCX1 CENPI ANK1 TYRP1 SLC34A3 PDE7B SP110 PYCR1 ADGRG7 NEDD9 GDF15 NYNRIN SAXO4 RTL5 CXXC4 PCDH17 KCNQ2 ZNF75D EDA2R CLASRP CCNL2 ODAD3 COL16A1 MYLK4 DSCAML1 APOD RUBCNL DNAH7 TCN1 CD8A CCL22 PLXDC2 AGTR1 C11orf71 DDX46 CXCL10 SERPINA3 HHEX RHCG STMN3 CYP4F8 FER1L6 KLHDC8B SPOCK1 S100A4 PLEKHB1 OPLAH LCN2 TMEM139 RRM2B CRYBG2 ACTA2 FBXL2 ZCCHC12

Column: 41388_2024_3264_MOESM4_ESM.xlsx-p_0_05_FC_0_5_n_675-Unnamed_2
Genes (612): TRIM29 TENT2 FBXO2 NBPF11 PARM1 NRK METTL16 GPM6B CRIP1 SH3RF2 SESN1 CXCL17 SCIN IGSF1 PDK4 GPNMB PAPSS2 USP20 UPK1A MYT1 PLCG1 MAML2 SERPINB5 STC2 SLIT1 HSD17B1 STMN3 N4BP2L1 WDR5B EPHA7 TMEM139 CAMK1D ANP32E RAD52 SP110 AMTN ZBTB7C BPIFA1 GPR87 ERCC6L SMN1 STON1 DYNC2H1 H2BC6 SPICE1 SALL2 DOCK8 FEZ1 APOBEC3C DHRS3 TMTC1 FMC1 BAX H2BC4 SNORC GSTA1 NOVA1 ALOX12B EPM2AIP1 ZNF559 CLASRP LY6G6C PZP BDNF ST6GALNAC6 NCALD RTL5 RRM2 KIF9 CD207 ROBO2 FSTL5 LONP1 ERAP2 TMEM91 TRAPPC2B TMT1A CAPN8 PYDC1 CYP4F12 ZNF350 VWA5A MDM2 REPS2 PPP1R3C SLC2A12 CLDN15 GRHL3 LIMA1 NAPA EDN2 CLIC3 ITGB6 LMO3 PLPP1 HOXA7 LRRC31 CRH B3GALT5 TTLL7 STEAP2 MMP28 LRRK2 UBE2L6 PRODH UNC13A SMIM5 SLC60A1 WLS IL17RE H4C2 A2M CHRD PMP22 TNFRSF10C CAMK2N1 DAB2 DRAM1 ATP6V0A4 PLXNC1 CNTNAP3C CTF1 ZNF568 CEACAM1 TCTA GDF7 CGA PPEF1 SPRY1 POLA2 C17orf107 POLG RHBDL1 PSCA CYP26B1 AXIN2 SELL P2RY11 JAG1 RNF43 LAG3 COL20A1 VLDLR ZNF219 UPK3BL2 TUT1 GSN SYT1 CDK11A VANGL2 LRRC15 ANKRD35 SLITRK1 DNAH7 RAB11FIP3 EDA2R HLA-DQB1 TMEM198 RAB39B H4C4 PIK3C2G PLEKHG1 DTL APOBEC3H BLNK CLIP3 BTG2 BRD3OS PSD PRPF39 RHCG CARD6 PRPF38B CYGB FBN1 FAS LRRN1 PEX39 CENPI EPHX4 UTP23 HHEX SERPINA1 CDC45 OPLAH CDKN1A PRRT2 CLCA2 NIBAN1 LRRC4C CHI3L2 COL3A1 VPS28 PYCR1 MVP ARHGEF19 DGLUCY GPR37L1 MINAR1 ADPRHL1 LIMK2 STYK1 USPL1 TIMP3 SLC25A34 PLPP2 EVX1 ADAMTS9 LYNX1 ADAMTS19 S100A6 B4GALNT1 KLHDC1 VSTM2A CYLD RRM2B FOXQ1 GABPB2 PLEKHB1 BBC3 CASP14 DIS3 CP NELL2 OLFM4 FAM156A CYP4F3 VTCN1 H2BC8 ODAD3 NEDD9 MAOB SOX30 APOD CALHM6 ST8SIA4 DNAAF8 COL16A1 KCNK2 TSPAN2 CDH18 H2AC14 TNIK CAPG SLC25A42 MYRFL RFC4 DCLK1 ALDH3A1 CCDC146 CXXC4 SEMA5A PLEKHG4 LY6G5B CDKN2B AKR1B10 RUBCNL CCNG1 SLC6A14 DRD1 SAXO4 MIMS2 DDIT4L APOE ADAMTS7 S100A4 PRICKLE2 GRB14 COL14A1 PRPF3 CYRIA CASTOR1 CLEC11A DUSP15 LCN2 DDX46 TNFRSF25 RMDN2 SOD3 ZBED11 CALD1 TNNT2 INPP5K DDB2 VN1R1 PROM2 CD101 EIF3CL APCDD1 H3C10 ADAMTSL4 H4C8 GLS2 ITGAM STK11IP SPTLC3 PCP4 OAS1 SPRR3 ZNF692 IGSF10 CACNG4 ERP27 EDIL3 KCNQ2 KCNJ14 ZNF202 TBC1D3 ATP13A4 GRIN2C CAB39L PAN2 PDE7B FYB1 CCDC81 CROT HCAR1 CLSTN2 ERC2 HIGD1A LAMB2 ADGRG7 ADORA1 KRT10 CNFN RAMP3 SORCS2 ATP10D COX14 MAF NEIL1 SPRR1A CNGA1 C20orf204 BHLHE41 MYLK4 OLFML3 PLA2G4B MEF2C ZNF75D LXN CYP4F8 TP53INP1 CPS1 JAKMIP1 LY6D CFB H2BC7 PIBF1 S100A8 DGKA TAGLN DSE CXCL10 CLDN1 ANXA1 ACOT11 CPT1B PTBP2 TENM4 FER1L6 PLA2G10 RBMS2 CNBD2 ORC1 LCAT EPHB1 FUT9 FOXI1 LYST SLC12A4 TCAF2 DDX23 C11orf71 PAX5 PARP3 RDH16 SGCG NCCRP1 SERPINI1 GPR19 ARHGAP31 KCNAB3 PIDD1 DOK3 GPX2 CDIP1 PTPRU BNIPL SPOCK1 CRACDL PCDH17 OR8A1 SPATA18 CELSR3 TMEM178A UNC5C XG GINS4 SLC34A3 SOX9 AGTR1 PRIM1 CEBPZ TRAM1L1 TENT5A HSD11B1L ANKRD34B TZMP1 PLCXD3 ABCA12 EGR3 TMEM81 TLCD3B ENPP3 ANK1 DPYSL3 KCNK7 PCSK4 ZNF428 PCDH8 ZMAT3 GAD1 TCN1 CKB DSCAML1 GJC2 ABCA1 KALRN PKP1 TTC21A PARP11 SEMA6D ULBP1 FDXACB1 TMEM26 COL17A1 ENG THBD FBXL2 TMEM86B PIK3IP1 GRM2 ELAPOR2 ZBTB9 CNPY3 NCAPG CAPN5 ZBTB20 CBLN3 IL1RAPL2 UGT1A1 PLXNA4 CDKL3 TMEM175 KRT13 SPRR1B CYFIP2 ZNF804A PCDH10 SLC28A3 MID1 FMOD CDH2 HOPX ITGB7 LTF KLHL18 TMEM265 CLEC3A RAB7B TMEM229B CPNE4 LGALS3BP HMGCLL1 ACTA2 GRIK2 NFASC VAT1L CYBRD1 SYCE2 ZNF488 CAPS LRRTM3 CD36 SULF2 TK2 KCNJ3 WFDC2 ADAM23 ANKRD22 CERS3 RGL1 TMSB15B F2RL3 ACE DAPP1 H2AC13 SLC27A5 KRT16 IL17REL PRSS12 FOXD4L5 ROR2 GPT GON7 RAMP1 LSG1 RBL1 PDZK1IP1 NTN4 DMTN ADCY6 LDAF1 CCDC17 IL32 CTSH RUNDC3B ZNF81 ZNF177 PLEKHS1 CCNL2 NECAB1 FAM111B IL18 SUGCT SLC22A15 KCNS3 ZCCHC12 PPT2 SERPINA3 NEIL3 SYT16 SCARA3 GHDC BTBD19 PHOSPHO1 SVEP1 TSPYL2 CHST11 ENOX1 LARP6 PDCD4 H2AC17 SLC52A3 SESN3 SELENOP LRATD1 DNAJC16 CRISP3 PKDCC NYNRIN TCF24 SNRNP200 KLHL24 TYRP1 PHPT1 RETREG1 CD8A BCAS1 RNH1 SAA2 GDF15 SLC30A3 PSAPL1 GGT6 CCL22 GHR SLC16A5 KCND1 CRYBG2 KLHDC8B RGS6 CCK PLXDC2 GBP3 GJB3 DLG4 TMEM132B KLHDC7A TIGAR H2AC8 C11orf96 APLP1 BAALC ARMCX1 TM4SF1 NBPF12 UPK3B MCM10 BPIFB1 CLEC7A RGS22 SLC7A5 MAOA RPS27L SAP25 UPK3BL1 STUM GBP2 VIPR2 C1orf53 AOX1 RRN3 BIRC3 SFXN2 PGK2 TP53 KLRG2 FGB LIN7A SMIM10L2A

Column: 41388_2024_3264_MOESM5_ESM.xlsx-Summary_Table-Unnamed_0
Genes (15): RAD51AP1 FAN1 RAD17 FANCD2 RAD51 ATM CHD1L FANCA DDX11 RAD51D PNKP SLX4 FANCI RPA2 EXO1

Column: 41388_2024_3264_MOESM6_ESM.xlsx-RT-PCR_primers-Gene
Genes (9): GAPDH DDX11 ATM EXO1 FAN1 PNKP SLX4 RAD17 CHD1L

Column: 41388_2024_3264_MOESM6_ESM.xlsx-qPCR_primers-Gene
Genes (15): FANCA FANCD2 DDX11 EXO1 FAN1 RAD17 FANCI GAPDH CHD1L RPA2 RAD51 PNKP ATM SLX4 RAD51D
